Paper: PMC5966574
Gene lists read by software from the paper's tables and supplementary files (Rummagene). Names were converted to human gene symbols, whatever the organism studied; row order is not kept.

Column: Supplementary_Table_1.docx-0-Methylated_regions_1
Caption: were sorted and ranked according to their CpG mean differences and significance (Supplementary Table **1**)  Click here for additional data file
Genes (18): AFF3 ATP6V0A4 CACUL1 CALCB CDYL CLCNKB CYP3A43 DDAH1 GPX5 GSC KATNIP LHX2 MFHAS1 SCNN1A TMC2 UBXN10 UTRN VAX2
